Paper: PMC4140093
Source: Rummagene, which extracts columns of genes from supplementary tables. Genes are given as human symbols even where the study used another organism, and not in the table's order.

Column: v1.xml-Table_2-Unnamed_2
Genes (5): BMP6, EFEMP1, KCNJ2, PRDM11, WWOX
